Paper: PMC12641442
Source: Rummagene, which extracts columns of genes from supplementary tables. Genes are given as human symbols even where the study used another organism, and not in the table's order.

Column: FSN3-13-e71260-s006.xlsx-Sheet1-gene_ids; FSN3-13-e71260-s006.xlsx-Sheet1-gene_names
Genes (79): ACSM6 ADAM23 ADAMTS17 ADAMTS2 ANXA1 ATF6 B4GALT1 BCKDHB BRF1 CAMTA1 CCDC32 CD80 CD8A CDH4 CDK13 CFAP77 CHL1 CLEC19A CMKLR1 CNR2 CRYBB2 CUX2 DCDC2 DENND2B DGKB DPYSL2 ETV7 EVI5 F5 FBLN7 GALM GMDS GRAMD4 GRIK2 GXYLT2 HLA-DMA KANK1 KCNQ3 MACROD2 MS4A14 MYBPC2 NAV2 NOP58 NRP2 NSG1 OR11A1 OR9Q1 OTUD7A PALLD PALM2AKAP2 PARD3B PARVB PAX3 PAX7 PCM1 PIK3R1 PKHD1 PLEKHA1 POR PSMB1 PTPRG RBFOX1 RHBDF1 RTTN RUNX2 SH2D3C SLC7A7 SLFN12L SNX8 TBC1D4 TRIM58 TTLL11 USP24 VARS1 VTI1A VWA3B ZNF211 ZNF385B ZNF407

Column: FSN3-13-e71260-s001.xlsx-Sheet1-Genes
Genes (90): ACADL ACOXL ACSM6 ADAM23 ADAMTS17 ADAMTS2 ANXA1 ATF6 ATXN2 B4GALT1 BCKDHB BRF1 CAMTA1 CARMIL1 CCDC32 CD80 CD8A CDH4 CDK13 CFAP77 CHL1 CLEC19A CMKLR1 CNR2 CRYBB2 CUX2 DCDC2 DENND2B DGKB DKKL1 DLGAP1 DPYSL2 ETV7 EVI5 F11R F5 FBLN7 FCGR2C GALM GMDS GRAMD4 GRIK2 GXYLT2 HLA-DMA KANK1 KCNQ3 MACROD2 MBNL1 MS4A14 MYBPC2 NAV2 NOP58 NRP2 NSG1 OR9Q1 OTUD7A PALLD PALM2AKAP2 PARD3B PARVB PAX3 PAX7 PCM1 PDE11A PIK3R1 PKHD1 PLEKHA1 POR PSMB1 PTPRG RBFOX1 RHBDF1 RTTN RUNX2 SH2B3 SH2D3C SLC7A7 SLFN12L SNX8 SOX5 TBC1D4 TRIM58 TTLL11 USP24 VARS1 VTI1A VWA3B ZNF211 ZNF385B ZNF407
